Paper: PMC12609213
Source: Rummagene, which extracts columns of genes from supplementary tables. Genes are given as human symbols even where the study used another organism, and not in the table's order.

Column: cancers-17-03449.nxml-Table_1-Type
Genes (17): COL14A1 COL19A1 ST6GALNAC4 COL3A1 COL27A1 COL10A1 COL18A1 COL20A1 COL22A1 COL17A1 COL24A1 COL23A1 COL12A1 COL16A1 COL2A1 COX8A COL21A1
